Paper: PMC10547893
Gene lists read by software from the paper's tables and supplementary files (Rummagene). Names were converted to human gene symbols, whatever the organism studied; row order is not kept.

Column: Table_1.DOCX-0-Interviewee
Caption: The original contributions presented in the study are included in the article/**Supplementary material**  Click here for additional data file
Genes (10): F7, F2, ATP5PF, F11, F10, F9, F5, F3, EIF3K, F8

Column: fpsyg-14-1249857.nxml--Interviewee
Caption: interview transcripts were coded, while the remaining three were used to test for saturation. **Table 1**  Interviewees’ demographic informationENGM1M2M3M4M5M6M7F1F2F3F4F5F6F7F8F9F10F11
Genes (10): F5, F2, F7, F9, F10, F3, ENG, F8, ATP5PF, F11
